Source: Rummagene, which extracts columns of genes from supplementary tables. Genes are given as human symbols even where the study used another organism, and not in the table's order.

Genes (8): ACTB, ASNS, GLS, GLUD1, GOT1, GOT2, GPT2, SLC1A3
Column: mmc1.docx-0-Gene_name

Paper: PMC10938170
